Paper: PMC6301256
Source: Rummagene, which extracts columns of genes from supplementary tables. Genes are given as human symbols even where the study used another organism, and not in the table's order.

Column: medscimonit-24-9032.nxml--mRNA_symbol
Caption: The connections between the lncRNA regulatory mechanisms and their biological functions are shown in **Table 5**  Hedgehog (Hh) pathway-related long non-coding region RNA (lncRNA) predicted the regulation of mRNA of genes in keloidCCND2RBX1GAS1CCND1NOTCH2WNT7BDISP2PTCH2ZEB2GLI2HNF1A
Genes (11): CCND1, CCND2, DISP2, GAS1, GLI2, HNF1A, NOTCH2, PTCH2, RBX1, WNT7B, ZEB2
